Gene lists read by software from the paper's tables and supplementary files (Rummagene). Names were converted to human gene symbols, whatever the organism studied; row order is not kept.

Genes (6): CRP, CXCL10, CXCL9, MMP8, TNFRSF1B, MMP3
Column: v1.xml-Table_2-Serum_Marker

Paper: PMC2710404
